Paper: PMC10899212
Gene lists read by software from the paper's tables and supplementary files (Rummagene). Names were converted to human gene symbols, whatever the organism studied; row order is not kept.

Column: 41598_2024_55561_MOESM3_ESM.xlsx-Sheet1-Gene
Genes (7): ACSL4, FTH1, GAPDH, GPX4, IDH2, NOX1, PTGS2
